Paper: PMC9478182 (part 2 of 2)
Source: Rummagene, which extracts columns of genes from supplementary tables. Genes are given as human symbols even where the study used another organism, and not in the table's order.

Column: Table1.XLSX-Sheet_4_21_d_VS_11_d-Gene_symbol
Caption: Click here for additional data file
Genes (327): PODN WNT9A PATZ1 PHOSPHO1 COL4A2 DOC2B AMY2A EPHB1 ANTXR1 TSC22D4 SACK1B NECAB1 ADGRG1 KCNK2 NTN1 CA12 PTGER4 EGR2 PIEZO2 MYO7A SCARA5 MIDEAS NPR3 ZFP36L2 SEMA6C UPP1 FBLN5 ADAMTS5 ALB CREBRF CPEB3 DICER1 BMP2 EGFL7 DLX3 SLC39A8 SH2B3 TC2N F3 TSPAN10 LIPC MMP10 SOX9 GARRE1 HES4 PLIN1 CH25H NSDHL WNT6 R3HDML TNNT3 SFMBT1 DMP1 EGR1 HEYL CDK14 HBE1 ICA1 LANCL3 FOSL2 SLC16A10 WNT5B TP63 SLC8A3 BCL2A1 KRT13 LRP6 ADAM19 ODAD2 FOS DUSP5 TRIB1 MVB12B SVEP1 CILP B3GNT7 TMC3 NHSL3 HAS2 PDGFRA GDAP1L1 SH2D3C PDGFRB PLEKHM3 ATP11A PAG1 LRRN4 GPC5 NR4A1 TRPV4 ACTL6B SIK1 PLA2G10 KIF26B HOPX H3C10 NRXN3 SERPINF2 ARSH FST BTG2 AK5 ANTXRL GFOD1 PANX3 PEAK1 KLF2 GEM EDN2 GALNT15 RASSF2 APOA1 GP5 SLK ITIH5 SLC38A6 DPY19L3 PKLR PRLH SCUBE2 ITGA9 RGS4 INPP4A KLF7 FMO3 CLIP4 EMILIN2 COLEC11 KCNE4 PIM3 SEMA7A IER5 TRIM71 ISM1 ALPL CEBPD CACNB3 DPT NGEF VASH2 TMEM86A EGR3 EPGN SNAPC3 SLC25A48 SPRY3 ALDH1A1 LYVE1 ARRDC3 MYOM3 H4C15 FBN2 FOXN3 DGKH ARHGAP31 CEBPB SLC13A5 HSPB9 ACTC1 DUSP8 TNFAIP3 PLCL1 TGFBR2 PLAU NFKBIZ SPHK1 JUN HOOK3 COLEC10 JUND SLC6A6 SMPD3 FAM219A SKI CAPN6 PNPLA2 ID3 CXCL8 USP53 PTPRO HPDL H2AJ SUSD5 OSTN KIF2C CLSTN2 MUSK IL6 CRMP1 CAMK1G ARHGAP28 BMPR2 KLHL14 MMP11 VAT1 IFITM5 MEOX2 SLC22A5 CCN1 GAB2 ERC1 PAPPA CSRNP1 FOSB HES1 SNCB ADAMTS6 RGS2 MATN4 SPRY1 PLXNA4 PTGFRN GAREM1 SULF1 TNFRSF10B ID1 CD36 CHRDL1 GCNT2 SOST NR4A2 SLC6A15 TFCP2L1 ABHD2 SH2D6 ADAMTS1 DCX GCNT4 BACH2 IHH PTH2R CHST7 PDZD2 IL1R1 CDH7 ABCA1 ADAMTS10 CCK COL22A1 NEGR1 CDK19 CPEB4 NCF4 PCSK1 LIPG TGIF1 GRM4 SERPINB10 GALNT10 LZTS3 ZBTB37 CX3CL1 IL17REL CDKL5 PCGF5 ANGPT1 CSTA UCHL1 TOX FHL2 SLC1A1 ANGPTL4 CRISPLD1 MEPE DUSP1 GJB1 CREB5 PLIN2 MMP13 SGK1 EBF3 SSTR2 KCNK3 PDK4 FNDC1 TMEM158 TCIM ACVR2B ATP6V1G3 RASD1 MATN2 FRZB SYT6 ZFP36L1 ATF3 CPN2 BCL2 IGFBP2 ALOX5 SLC4A10 VEPH1 RANBP3L LPP GPNMB CXCL12 PVALB SERPINB5 ACAN PTPRZ1 MMP27 MMP7 PHEX FOXL2 SLC38A3 ELFN1 NR4A3 PAK1 P3H2 RGS1 RSPO1 SORL1 RASL11B MBP POU2F1 LNP1 HEG1 SYNE3 FABP5 RBM24 UBASH3B G0S2 INO80D ANPEP S1PR3 PHLDA1 CYGB NAALADL2

Column: Table6.XLSX-Sheet1-node
Caption: Click here for additional data file
Genes (1688): NRXN1 SEC14L5 PRKAR1B ADGRD2 CD36 LHFPL5 ZNFX1 SPAG9 KIAA0513 MAMDC2 TBC1D8 MATK CILP2 GAP43 KIF21A COLEC12 C1QTNF12 RCAN1 SYT6 MCTP1 CHST13 NCS1 CHCHD4 TGFB2 CABLES1 MANSC1 GSC SCEL ISM1 ADAMTS15 LAPTM5 FBN3 AGRN SULT1B1 PLXNA1 CCL20 FNDC5 TBXT RNF122 DTX3L SLC39A8 ATAD2B ANGPT2 ATP6V1G3 FGF7 GJB1 ANKFY1 LRRC40 EHHADH MAP7 GRM8 ZNF469 ARHGAP15 RWDD2B TRAK2 PLPP3 IRX6 TMEM171 S1PR3 CETN1 PASK SLC6A15 RERE CSRNP1 HLF B3GLCT CRIP2 SNRPG KLF9 SERPINF1 PHOSPHO1 C1S A1CF TMEM237 SPAG6 SYNGR2 CPEB4 EMILIN2 FBN2 ARHGAP25 SMOC1 CDKL5 SAMSN1 HAPLN1 MYO1H CD109 CLEC3A FZD2 PLXDC1 HNMT SNCB SSTR2 GPC5 FABP7 PLXNA4 LDHA CCDC71 PLPP1 TNNT3 MTR KLHL11 NHS GALM KDM1B PHLDB2 CLVS2 PPAT ZHX1 ANKS1A FBXL17 ACSF2 CA10 SLAIN2 BRINP2 CDK2AP1 PKD2 AGO2 SYBU GRK4 RGS4 MASP1 QSOX1 ZCCHC24 FGFR1 PLEKHM3 WNT5B MGST3 GLS CPB1 RASAL1 GALNT11 ARHGAP31 RUNX2 MOV10 DUSP4 MYO1E YPEL1 PDGFC RHOF TUBA1C DHX29 KIAA0825 TFEB CCDC3 ADAMTS5 SAXO1 ATP11A PRAG1 SHISA2 GPRC5B LIPH BHLHE40 APPL1 BOK RNF145 ADAM19 PAX3 DMXL1 LXN HABP2 RLBP1 RCAN2 TTC28 YBX3 BBOX1 TRIB1 COL5A1 PCYT1B FGF1 NUP210 SUPT7L DUSP14 ATP5F1B UAP1L1 SFRP4 SERINC2 CMTM3 IL1R1 CSGALNACT1 RAPH1 DNER SNTB1 ECI1 ATP1B1 SLC44A1 ANO2 CST3 CFAP36 SLC16A9 ATP8A2 RAB22A PTHLH SLC7A1 GNGT2 UNC79 CLIC3 PRKAG3 FOXS1 MATN2 MMP13 EGFL7 ARHGEF10 SPOCK3 SLCO4A1 RAB11FIP5 IGFBP2 NEDD9 CHRNB2 AASS CREG2 HDGF PDGFA LIMS2 APOA1 PI4K2B STON2 TMC7 NT5DC2 LSP1 NTN1 SIN3B SOCS1 COLEC10 NCOA1 JAK1 CFI ARHGAP5 SNX9 ANO6 NAV3 XYLT1 NHSL3 LCORL LPP PTS PLCH1 MGA ALK EN1 SLC1A2 BMI1 IGF1R CELF2 CLASP1 VWF JUN TMEM204 LSAMP IGFBP7 FAP ATG13 PRRG3 AMY2A KXD1 ASB1 CA5B CTNND1 LDLRAD3 PYROXD2 IRX2 TNFAIP3 PDK1 WWTR1 NECAB2 DTNB TFPI2 EPDR1 KCNK1 PRKCZ CAMK2D UPP1 FABP3 TRPM8 FCHSD2 CRHR1 PDK3 FOXO6 ARFGEF2 SLC44A3 HES1 TRAPPC9 CPNE3 RASGRP1 UCHL1 SLC35F2 DBN1 SGCD ITIH5 CPLX2 ANGPTL5 PHC3 UCK2 PTPRZ1 PLAU SYNJ2 CSNK2A2 SEMA6C POSTN BEAN1 ALDH1A3 ITM2C REV3L CDK6 BEND5 HOXB2 HSD17B1 PRSS12 SLC26A2 HOXA13 ANGPT4 BCO2 GGT5 NEXN PGGHG ZNF618 NPNT SP4 ADAMTS8 HBE1 FAM120A FAM219A PAPPA2 TSNARE1 RBM38 SVEP1 TBC1D5 RBM24 C1QTNF2 DPY19L3 OPRM1 OSTN FGFR3 FN1 HBEGF STC2 FTH1 PSD2 ARRDC1 ULK2 PFDN1 NOCT CD200 CELSR2 BMPER PDK4 VSTM2L DUSP5 CHID1 FOXL2 MAP3K3 ACBD7 PEAK1 PHEX SLC25A4 SAMD8 PPP2R2B FAT4 PNPO TM6SF1 SFMBT1 CCKBR AMN1 THBS4 ADIPOQ FSIP1 NPL MEPE FZD4 ADSS2 SVOP CYP26C1 DICER1 DLK2 NAPEPLD MMP27 CD82 RAB33A CLSTN2 PYGO1 ZC2HC1A DISC1 NT5C3B PAX9 CTSC SMAD2 TRIM71 GRIK1 DCX SPECC1L BCR AQP1 ADAMTS18 AFF1 AR COL8A1 CYTH3 LY6E SAP30 EPB41 NDE1 MARF1 ASB5 SPRY3 FAM13C MCL1 SORBS2 SELENOP VSIG10 RARRES1 SOX9 CCDC170 TUBB3 TOX2 NUDT1 SUPT3H CAMK4 PREPL ECH1 ERC1 PLBD1 AFDN TIPE3 TEKT1 GSTA4 TTC8 FRS2 PDLIM4 FHL1 SLC1A6 ENOX1 TEF CRYGS CALD1 TNFAIP6 NELL2 PRKAR2B ARFRP1 TET2 HCFC2 MYCBPAP ITGA9 HEYL ACVR2B EDN2 SLC37A1 RRAD PLCG2 ARHGAP6 SYNM MET EIF4E3 MFSD12 NFKBIZ CACNB4 NT5M PELI2 RUNX1T1 MICAL3 NPFFR1 SLC16A10 PAWR RMDN2 ZBTB44 COASY TMC3 PLAGL1 HOXA4 ALCAM ZFPM1 ADAMTS6 POU2F1 NGF FOS MME TGFBR3 SLCO2B1 ZNF512 KCNK15 AMY1A GPR156 COL4A1 NKD1 PCDHGC3 LIFR ALDH6A1 LYVE1 FKBP5 COL6A2 MARCKSL1 TIGD5 DCBLD1 TMEM9 USP36 CBX2 STEAP2 LPAR4 SMARCA1 SLC23A2 NUBP2 KIF25 SACK1B HEG1 GPM6A UNC5A RHOB PLEKHA2 MYB SKI PDE7B MFAP3L NPC2 PRDM8 NOP16 GAS1 RC3H2 CFLAR STEAP3 ADRA2C PTH1R NGEF KCNJ5 MTMR2 CEP68 CEP126 AMH ADAMTS7 MMP11 SLK MATN3 STX7 GEM DRAM1 TRPC3 KCNH2 EYA2 ALKBH4 MTHFD1L DPYSL4 FOSL2 UGP2 KCNQ3 MYT1L ITPKA TXNRD2 NFATC3 SMPX CXCR5 SLC13A5 CAMK1G NUP37 MED12L TSC22D3 SH3PXD2B FBLN7 NPTXR EGFLAM RAB32 PPP1R1C UTS2R PLPP7 MEOX2 G0S2 FAM43B HOOK3 RASGRP3 RBP4 NOVA1 ALB ENPP3 MAP3K1 NPAS2 GIP LANCL3 RNF169 CDK15 NKIRAS1 EMC6 MAGI3 PIGF NSG1 CA9 MYLIP LEF1 CYSLTR1 GALNT18 B4GALT6 TGFBR2 TMEM63C RGS6 MT3 DACT1 TNFRSF4 IFIT5 FZD1 WDR86 GIPC2 ANGPT1 RO60 CACNB2 MYLK HIC1 WIPF1 NSUN7 LRRC8B ADORA3 CDH23 ST8SIA4 HTR7 PGAM1 C9orf152 ACSBG2 TMED3 KLF13 CDKN2A EPHA2 ST6GAL1 NAALADL2 JARID2 CHD7 IFI27L2 FBLN5 NQO1 LRCH3 PLEKHA8 AKR1D1 DCP1A ERAP1 IFITM5 CNTNAP1 EFHD2 KCNK2 GALNT15 MRPS22 CHSY3 GRAMD4 CMPK2 IRF1 YDJC IGFBP4 TOE1 GABRB2 CWH43 MMP23B KLHL17 WNK2 CDC25A NEDD4 PDE10A RNF180 FRZB PPFIBP2 KCNAB2 CPZ ST6GALNAC3 STMN3 RREB1 B4GALT5 NFAT5 ANKRD29 AKAP11 CHST14 CAP2 LMO1 NCF4 PRRC2C PLA2R1 TMEM161B EEIG1 LRP2 HIVEP2 IL16 SVIL NDNF GPM6B ETS1 GALNT10 KLHL14 CCN1 CTSD CDC14A HMCN1 HTR1A BLK SCIN RGS20 MAN2A1 KDM7A ROBO1 RASGEF1A TLR3 KCTD8 ADGRB1 PIGO SALL4 LMO4 LINGO1 FBLN2 ATP10D KIF5C HOXD8 GRIN3A PRICKLE1 TMEM86A STAM STBD1 WNT9A ELK4 FGF10 SOX8 IL1RAPL2 NOX4 TGFA LAMA3 TMTC4 HES4 CTSO GRTP1 SLC6A13 RYR3 CPEB1 HK1 HYPK PDZRN3 CYP7B1 GCH1 DUOX2 LPL ZNF711 PLEKHG1 CAPN6 ZAR1L TMEM26 MLXIP AMOTL1 NRCAM TSPAN6 MYLK3 TP63 MYOM3 REPS2 ASTN1 KLHL25 SLC1A7 VPS37D FRRS1L RASGEF1B RGS10 STOML3 TFF2 ASB12 COLGALT2 FOXG1 DOK4 SEMA3A PAG1 PPARA RHOH FYCO1 MMP2 SLC4A10 HEMK2 STAG2 SOCS2 DOCK8 FNDC1 SLC12A2 MERTK HTR1B ABCA12 SH3GL3 TMEM11 CDC42EP4 SOSTDC1 CRIP1 EEF2K BCL9L SLC16A4 ADGRA1 MCCC2 DLEC1 ABCC9 PHB1 PROM1 HSF2BP FKBP1B TMEM71 LSM12 LRRN4 SMOX NFIB KIRREL3 POLR3H ITCH TMEM47 MPO IFIH1 FOXN3 PRKCB SLC13A4 SLC22A16 AUTS2 ESYT2 GPR63 ZBTB37 SHOX NARF WIF1 TLE1 TES PTGER3 KLF2 RNF2 UBASH3B TRIM23 GALNT9 LNPEP POMT1 RANBP3L MMP7 PPIF RSPH1 LAMA5 UBASH3A ABCA1 TRPC4 DACH1 BBX FIGN PODN RHOJ STX11 LZTS3 ITGA4 GRHPR TGM2 TRIP11 ETV1 ARPP21 DEPTOR TSLIG1 SEMA6D PGM2L1 COCH RHBDF2 S100Z GSTO1 OASL QTGAL FOXC1 ARPC5L ADCY7 INSR DACT2 BMP4 NOG CHRNA7 KCTD1 CYGB H6PD LDB2 SHTN1 GIPR HECW1 CDKN2B KCNC2 SFRP1 BMPR2 SS18L1 BMF RPS6KA3 ID3 P4HA3 EZR RNF144A ST14 C6orf58 CLYBL BCOR TRPC6 CAPN13 CALHM2 CDA PCOLCE2 KMT2C SREK1 TBX15 BTK CAPN14 ARL11 TBC1D9 HAS2 PLXND1 BCL2 COL8A2 TUBB6 FBXL4 LAMP5 PCDH7 TF PIK3R6 CEMIP ADIPOR1 SEMA5A ALS2CL PTGER4 LCN8 VILL HPSE SPIRE2 CC2D2A PI15 SLCO3A1 ANTXR2 AIFM3 SLC16A1 CISH CTSK MX1 DIRAS1 CNTRL NBR1 WWC3 USP43 TNFAIP2 STRN RSPH9 CASP6 OTUD7A SNAPC3 TMEM132C TOX KITLG CNTN4 TNFRSF18 OSBPL6 IL33R VGLL4 KCTD12 PNPLA2 GGT7 PRR5 VWA1 WDFY3 AVP KCNK3 SYNRG NET1 SLC40A1 BCL11A PLTP GRIN2B ITFG1 GAREM1 TMPRSS9 ATRX SEMA7A F3 COL4A2 PPEF1 ZC3HAV1 ZBTB16 CCDC85A PAK1 KIAA1755 SH2B3 PLEK2 RCBTB2 ART1 FOXP1 EGR1 CUX2 GPR149 ADH1C ITGB2 KLF7 RYR2 PDGFRA MAPK9 SDC3 ANPEP EDIL3 ADAM22 TSPAN9 IFI30 DPY19L4 PTPRQ GLIS1 ATP7B PATJ TACC3 STK35 SLC16A2 MEF2C ATP6V0E2 ITIH2 IL20RA GLUL MMP10 PHACTR3 SVOPL TMEM108 MAPK11 SHROOM3 SCCPDH UTRN CCK CBFB PTPRO ANGPTL1 KCNJ8 DLL1 ROR2 CRMP1 SECISBP2L BDKRB2 ZHX2 PKD1 B2M LRRC71 AK5 BTG2 RECK SLC7A11 ITGA8 VNN1 PRTG PTGS1 TMEM88 LBH FABP5 SEMA3B CCDC85C AOC1 MSX2 NLGN3 PCSK5 HSD17B7 APBA1 RBPJL EFHC2 GPCPD1 ALPL NOTUM SLC2A12 CRAMP1 CTSS ALDH1L2 LPCAT3 HDAC4 SFRP2 BSN ALDH1A1 TPH1 TENM2 PTPN13 SNAPC1 AMER1 WFDC1 RGS17 RPS6KA6 GATAD1 SLC2A13 MTFR1 PACSIN3 CLMN RSPO3 SNTA1 KCNA5 PVALB DPYD KCNF1 LUM SLC60A1 ESM1 ATXN1 CXCL12 ATF3 STARD5 ALDH18A1 TRIM9 HMGA1 EYA4 CNTN1 TNFSF15 STRIP2 GEMIN6 NRP2 MRC2 KCNN2 SLN GABRD NEGR1 POF1B SYN3 NRSN1 TSPAN4 ANKH SPSB1 RCSD1 PLIN2 BAIAP2L1 PRDM11 MGP PDE3A SCN5A KDM1A TLL1 TENT5C STC1 CRISPLD2 GLCCI1 LSMEM1 PRR5L ERBB4 CEP350 DOCK3 DNAJC12 CRLF1 WNT2B TTC21B CHRDL1 GFOD2 RASSF8 TCEA3 ALX4 RCOR1 MMP9 HYI NR4A2 PODXL GFOD1 SULF2 ADAM8 PATZ1 CTXN1 EPHB1 SLC37A2 GPX3 MTMR12 FOXK1 TOGARAM2 DZIP1L AFAP1 ELFN1 PRELP MFSD2A SOAT1 SERPINF2 PAPPA WFIKKN1 MEF2A ST8SIA5 DLL4 PDE8A ADGRA2 CSTA CNGA3 TOM1L1 SIRPA USP53 VIT CYP1A1 DYRK1A SLC27A1 TMEM132B BARX2 RAB11FIP4 PTPDC1 UBXN7 HORMAD1 CNMD DUSP8 ANTXR1 SLC26A8 B3GNT4 GSG1 MAP2K6 CORO6 HHEX XKR5 CYP24A1 DNAAF11 MYH11 SORL1 CMTM4 NRBP2 TRH FLVCR2 SLC46A3 GLB1L CACNA1C GALNT2 SCUBE2 H2AZ1 PIKFYVE PLK2 PRSS35 FAM167A PRDX6 RGL1 ATP2B4 SLC10A4 ENTPD3 DHCR7 WNT10A GAN SIRT1 R3HDML SASH1 PPT1 STAC SMS VEGFC SUSD1 CDK14 ITGB3 PDXK SGK1 SHROOM2 SH3D19 CRBN AGT CDC45 ARHGAP11A ACAP3 BICC1 TWIST2 AOPEP CMTR2 L3HYPDH RHBG SLC29A1 VAV3 MR1 CPNE4 MOXD1 NR4A3 RUNX3 TCF7L2 ZNF521 TRABD2A GPATCH2L ZCCHC10 ENPP6 ADCY3 FGF9 LTAP1 SNX19 PTEN RGS8 P3H2 ALDOB BNC2 ABCB11 PLXNA2 GLT1D1 PTPRM CYFIP2 EBF3 PDCD6IP TNFRSF6B PDE9A KLHL18 NPR2 ADCYAP1 PAN3 LGALS3 TSPAN2 CA6 ACAN KIF21B CYP1B1 SUSD6 RGS1 RASSF5 BMP2 OAF JAG1 SLC43A2 BACH1 CXCL14 MYOM1 GM2A MST1 NFIA RAPSN MNX1 LATS2 RTKN2 ANTXRL DLG1 RIMBP2 MATN4 IL22RA2 LRIG2 ETNPPL TSPAN10 PLCL1 NCALD RBPMS2 CHGA SGPL1 OSBPL5 MICU2 PRR14L KIAA1671 ANGPTL7 OGN ZBTB5 VTN PIK3C2G AKR1B10 CARF CYP20A1 LONRF3 LY86 LRIG1 CD44 ACSL3 GLA GPR158 PTPN1 GHR USF3 HORMAD2 BCKDHB CNP AHSG MYO7A ZDHHC8 INPP4A ARSH DKK3 JADE1 ZBTB7C TTR SRFBP1 DNAJC27 DENND2A RELL2 DHRS3 FBXL7 EPB41L3 CMIP UCP3 S100A4 FSBP ASIC4 CNST HS3ST3A1 SMARCA2 TOR4A RNF150 PIK3IP1 LAMP2 ADAMTS2 SYNC RORB NTS RUNX1 SBK1 CDH7 SULF1 TGIF1 ING2 F2RL1 KCNMA1 ANKRD9 FAM107B PPP1R14C TULP1 FERMT1 PPP1R9A HIVEP3 TBX6 MGLL SPRY1 DLGAP1 RSPO2 GAS6 FAM110C ASB2 SULT6B1 SLITRK2 C7 WASF3 IL18 CLSTN3 PPP1R12B WNT8A MSANTD3 TUBAL3 RGS7BP SPINK6 ASTN2 VPS53 TRANK1 TPH2 PPIL3 TRPM2 TLR5 PPP1R17 NR1D2 DBNDD2 JAG2 MT4 STARD8 CLINT1 ARRDC3 OAZ1 EVC2 FRMD7 PBX1 PANX2 SLC18A1 PGF MATN1 RIN2 GPR171 EPHA5 TLK1 BICD1 GSTCD GMPR NTN4 PPL CLIC5 RAB31 ADRA1A MYH15 PLCD1 LOXL4 KCNN3 SCNN1D ZNF654 SIK2 GP5 MYOZ2 PTPRS JAK2 DNAJB13 ECRG4 CNNM2 PRIMA1 NCF2 COL6A1 PALM KRT14 TTLL9 PITX1 NLGN4X MUSK EMP1 COLEC11 ADAP2 RFLNA PLA2G15 SNX29 KIF26B COL28A1 ALS2 IGDCC3 RASSF2 LTBP2 CDK19 CABLES2 PSTPIP2 ANGPTL4 SNRK PLIN1 AGTRAP LRRC43 CD1C PYGB G6PC2 SNX13 TAPBPL DES FHL5 PDE4D NRG4 SCN9A CASP8 PARP12 GLRB ERO1A AIF1L LRP6 IL17REL RUBCNL PPM1L CAB39L CFAP57 ZBTB34 YAP1 ACVR1C WNT6 FBXO8 SLC1A1 PTP4A2 MIF GPR162 ADGRG1 ANOS1 TAPBP PIEZO2 PRDM5 NRTN CLIP4 NEFL LONRF2 DNAJC6 BACH2 SCARA5 F10 FECH HEBP1 PRNP DTNA C1orf198 RNASEL LAMB3 CHMP4C ELN RASSF9 CYBRD1 IFNGR1 PDZD2 MYBPC3 DAB2IP PCGF3 ASTL NTRK2 ANGPTL2 SPRED2 SLC38A4 IL6 LARP1 SCN4B EHD3 SLC4A11 PIK3R1 SPP1 INO80D SPEN GRIN3B TBL1XR1 HMGA2 MTUS1 CDH5 GPR82 UNC5C FAH ENG SMPD3 PDGFRB PDGFD MUSTN1 PTGFRN GTPBP2 SLC45A4 GDPD5 ARHGEF28 GLI1 CD74 MAB21L2 FGF18 TNFRSF10B DUSP1 NR2F1 GRIA1 MLC1 CASP10 WWOX LRRFIP1 RUNDC3B SMPDL3A PGR TFCP2L1 RNLS FLAD1 NUDT13 RGS2 FBXL2 RFLNB TC2N SIX2 OLFML2B COL13A1 ICA1 TP53INP2 ANKRD1 ARID1B MPP4 TTLL7 SIX4 DENND5B CACNG3 RAD21L1 CPE CCDC122 BDKRB1 DYSF CPN1 GPD1L GATA6 NRXN3 WARS2 CDC42BPA CA13 PATL2 NCAM1 SLCO2A1 ADAMTS10 ABHD2 FZD3 CX3CL1 MYOC PDGFRL SIDT1 CREB1 NPR3 ABHD17A SEMA3C LPAR5 PTPRD CAPN5 MYOM2 LGR5 TERT CYRIA MTSS1 LRFN5 MALL NADK2 DNAAF4 GREB1L UCHL3 CACNA2D2 CPEB3 KIF18A DMRT2 BCAS1 ZP3 ID1 IRAG2 CPED1 CRISP2 SELENBP1 GLI3 CDR2 ENTREP1 FNIP1 RSPO1 HACD4 SLC38A6 ANO3 SYT12 KBTBD12 SPOPL PARVG CCBE1 RALYL RSAD2 EXTL3 SBF1 PIM3 LGMN ARL6IP5 RNASET2 ACSS1 GLT8D2 KRT20 CILP CDON MYO1C ZNF827 FUCA2 ACOX2 ENTPD1 MOSPD1 TMEM45A DGKH CCN5 HEPH LIPA TNFRSF11B USP44
